Paper: PMC12060720
Source: Rummagene, which extracts columns of genes from supplementary tables. Genes are given as human symbols even where the study used another organism, and not in the table's order.

Column: baaf036.nxml-Table_1-Count_MFO
Genes (10): MDFI EGFR GOLGA2 TRAF2 HTT CYSRT1 ATXN1 GRB2 TP53 LNX1

Column: baaf036.nxml-Table_1-Count_CCO
Genes (10): TP53 BMP2 SIRT1 PRKN TGFB1 TNF BMP4 VEGFA SFRP1 PARK7

Column: baaf036.nxml-Table_1-IC_BPO
Genes (10): DHX9 TP53 ITGB1 CLN3 ITGB3 AQP1 ITGAV NUMA1 APOE CTNNB1

Column: baaf036.nxml-Table_1-Unnamed_6
Genes (10): INSR DHX9 HNRNPU PRKN HSPA1A ABL1 PARK7 FMR1 TP53 LRRK2

Column: baaf036.nxml-Table_1-Unnamed_8
Genes (10): IL1B SIRT1 PARK7 LRRK2 TNF APOE TGFB1 IGF1 AKT1 BMP4

Column: baaf036.nxml-Table_1-Unnamed_10
Genes (10): FLOT1 PSEN1 EZR LRRK2 RAC1 ITGB3 MYH9 CTNNB1 MAPT ITGB1
